Gene lists read by software from the paper's tables and supplementary files (Rummagene). Names were converted to human gene symbols, whatever the organism studied; row order is not kept.

Genes (10): CCR4, CCR5, CD163, CD4, CD68, CD80, CD8A, CXCL9, CXCR3, STAT1
Column: 12885_2015_Article_1587.nxml--Antigen
Caption: antigen retrieval. For CD68 antigen retrieval, the tissue sections were treated with proteinase K (**2**)  Primary antibodies used in this studyCD68CD80CD163CD4CD8CCR4CCR5CXCR3CXCL9STAT1Phospho-STAT1

Paper: PMC4525742
